Paper: PMC9266972
Gene lists read by software from the paper's tables and supplementary files (Rummagene). Names were converted to human gene symbols, whatever the organism studied; row order is not kept.

Column: ijms-23-07408.nxml--Gene
Caption: data several proteins specific to different compartments of the mitochondria between exo- and ectosomes (**Table 2**)  Protein composition comparison between exo- and ectosome for proteins belonging to different mitochondria compartmentsVDAC1TOMM40TOMM70ACYCSAK2AK1AK5ATP5BATP5A1COX4I1NDUFA9ATP5F1MDH2CSOGDHACO2SDHAFHIDH3BSDHBSDHCSDHDSDHAF2
Genes (23): ACO2, AK1, AK2, AK5, ATP5F1A, ATP5F1B, ATP5PB, COX4I1, CS, CYCS, FH, IDH3B, MDH2, NDUFA9, OGDH, SDHA, SDHAF2, SDHB, SDHC, SDHD, TOMM40, TOMM70, VDAC1
